Paper: PMC8599302
Source: Rummagene, which extracts columns of genes from supplementary tables. Genes are given as human symbols even where the study used another organism, and not in the table's order.

Column: fphar-12-722360.nxml--Gene
Caption: relative amount of mRNA was expressed as 2−ΔΔCT. The primer sequences are listed in **Table 1**  Primers for RT-PCR assayIL-6TNF-αIL-1βCCl2CCR2BLT1CD11cCD86CD206GAPDHCCL2MCP-1
Genes (7): GAPDH CCR2 IL6 CD86 LTB4R CCL2 MRC1
